Paper: PMC10657345
Source: Rummagene, which extracts columns of genes from supplementary tables. Genes are given as human symbols even where the study used another organism, and not in the table's order.

Column: 12672_2023_833_MOESM12_ESM.csv--Gene_Symbol
Caption: Additional file12 (CSV 58 KB)—Table S2: 433 oxidative stress protein domains with correlation scores ≥ 10 were extracted from the gene cards
Genes (432): TLR4 ACADM CP SERP1 ETFA HMGB1 PRKCD MAPKAPK2 MAPK14 MSRA HSD17B10 GCH1 SIRT3 JUN POR UCP3 MAPK13 BCKDHB PARP1 PPARGC1A MRPL12 EGFR ICAM1 MRPS28 CREB1 DYNLL1 TPO HADHB ATF3 LMNA NGB COMT GSR HSPA1A HTR1A FXN SUOX PSEN1 VARS2 FOS LYRM4 PDE5A SQSTM1 CYP1A2 NOS3 NFE2L1 ACADVL KCNH2 ABL1 CASP9 GSTP1 PRKAA2 SELP GCLM GFM2 CASP3 TRDN PRODH OLR1 POLG EME2 CYP1B1 NOS2 IL1B MAPK8 SIRT2 CALM2 HYOU1 FMO1 NCF2 MAP3K5 FASTKD2 ACE HSPA5 GSTT1 MRPS23 VIP HSD17B4 TSFM TARDBP IL18 MAP2K1 VHL CYP2C19 ALB EDN1 TP53 OXT NOSIP RYR2 HADHA CASP8 MT-CO1 ACOX1 TXN2 ASS1 G3BP2 NPY SELENON CYP2C9 BCS1L GLRX2 ADCYAP1 MAPK10 GAPDH PRKCZ CYP11B2 NQO1 VCP PCNA KRIT1 GATB CALCA CS OGDH ADH5 CRH PRKN RYR1 MDM2 TGFB1 SRXN1 ERN1 SIRT1 COX5A TXNIP TUFM PPARA MTRFR C1QBP AGTR1 TTN HIF1A ACADS ALOX5 TYR SFXN4 IFNG IL1A PRKD1 HP NFS1 HBB VARS1 TRPM2 LONP1 MAOB CCL2 ATP2A2 MPO OXSR1 NPPA MRPS22 KCNQ1 NDUFV1 TXN MAOA SNTA1 VWF RAC1 SIRT6 ATF4 PTGS2 GFM1 IL13 MAPK11 ANXA5 P4HB MTO1 TNF ATF6 G6PD MAPK3 MYH7 EPO SOD2 MRPS34 HMOX2 GJA1 TIA1 MRPS14 CEBPB PTGS1 EDNRA TRMT10C BRCA1 HMOX1 APOA1 CASQ2 EIF2AK2 GPX7 BRCA2 CRP APOE MAPT THBD POLR1C CPT2 DUSP1 GLRX CALM3 AKR1A1 MUTYH NR3C2 NOX1 EARS2 FOXO3 HTRA2 QRSL1 CYBB MMP9 DDAH2 SLC6A3 PRDX2 GHRL ETFDH FAS CDKN2A REN NOS1AP NDUFS1 IGF1 SDHD HSPA4 MRPL44 ESR1 GATC NDUFS8 ARG2 GPX4 PON2 NDUFS4 GGT1 CALM1 EGF ETFB KEAP1 GCLC PARK7 SELE CRYAB SHC1 HTR2A ANK2 NPPB ATP5F1A ACAD9 HERPUD1 FMO3 OSGIN1 NCF1 CAT NR3C1 PRKAA1 BDNF TARS2 KNG1 EIF2AK3 PTK2B HSPB1 NFE2L2 SNCA SDHA CAV3 EIF2AK1 H6PD PTGIS PINK1 ARG1 TF SRC MAP2K3 CAV1 MAPK1 BCL2 AKT1 HBG2 CYCS NOS1 MRPS25 HSP90AA1 CYP1A1 FOXO1 FKBP5 ADRB2 RPS6KA5 HSPA8 EPHX1 ATM CALR MAP2K4 CHAT MTOR CYP2D6 MAP2K6 TLR2 CYGB POLRMT SERPINE1 IL10 G3BP1 CYP2B6 CXCL8 SLC25A4 SESN2 OGG1 NOSTRIN GSTM1 DDIT3 TH HSPD1 PRDX5 BAX BCL2L1 PPARG FMO2 PRDX4 PTEN ELAC2 PON1 ADPRS STAT1 GSS BLVRB PTCD3 AIFM1 GPX3 MRPL3 CACNA1C PNPT1 SCN5A MTHFR CPT1A VEGFA CDKN1A SP1 DRD2 NFKB1 HSP90B1 POMC NGF ABCD1 PRDX1 KCNJ5 PIK3CA MTFMT UCP2 SGCB APP FARS2 CD36 MT-ND1 MSRB2 EIF4E ADIPOQ OSGIN2 MGST1 SLC2A1 HSF1 PPP1R15A IL6 TIMM22 CRHR1 PRKG1 TERT TXNRD1 C2orf69 ASL LEP STAT3 EPRS1 AGER NUDT1 PIK3CG EHHADH STK25 PRKCB OXTR MT-CYB ALDH2 GSTA1 STIP1 VCAM1 MMP2 ATF2 SDHB RHOA CARS2 CYP2E1 MIPEP CYP3A4 SLC25A20 EIF2S1 MAP2K7 EP300 SLC6A4 MRPS7 SOD3 XBP1 NDUFS2 GTPBP3 NFKBIA MSRB1 AARS2 OXR1 AGT KCNE1 MB INS NOX4 OSER1 GPX1 TECRL KDR JAK2 APEX1 SOD1 PRDX3 UQCRFS1 PRDX6 CLU MRPS2 MICOS13 HADH CYBA MRPS16 MAPK9 NLRP3 PRL PLA2G7 XDH ACADL

Column: 12672_2023_833_MOESM13_ESM.xlsx-Sheet1-gene
Caption: Additional file13 (XLSX 27 KB)—Table S3: The detailed information of DEOSGs in the TCGA cohort was shown in Supplementary Table S3
Genes (204): PINK1 TERT CHAT LEP CYP2C9 OSGIN2 IL1A DUSP1 GAPDH VARS1 PRKAA2 CDKN1A HSPA8 MRPL12 SLC25A20 PTGIS NUDT1 SLC25A4 FMO3 ATP5F1A TARS2 APEX1 SESN2 PPARGC1A TRPM2 MAP2K6 MMP9 OXTR SERPINE1 VIP MRPS2 BRCA2 PRKCB NOS3 TRMT10C CYGB GATC VARS2 EARS2 ADRB2 PTGS2 HADH KCNJ5 CP HSF1 OSER1 IL6 IL1B PNPT1 HADHA EPO EPRS1 NR3C1 AGT VEGFA NFE2L1 IL13 ACADVL EDNRA CAT HSP90AA1 MSRA HMGB1 FASTKD2 PTCD3 HSPD1 FAS ADIPOQ HSP90B1 NOX1 PRKN PRDX4 GSTA1 TIA1 NFS1 IL18 UQCRFS1 CPT1A EPHX1 FKBP5 EHHADH OLR1 MAOB MDM2 SELP SDHD GPX4 ACOX1 ADCYAP1 SFXN4 TP53 FMO2 MRPS34 CARS2 CXCL8 CASQ2 NQO1 AGTR1 BCL2L1 PRKCD PRDX6 PSEN1 NPY EGFR STIP1 IFNG BCS1L C1QBP TH GSTP1 GPX1 CYP2E1 CAV3 RYR1 MB MRPL3 EIF2S1 HSD17B10 CYP3A4 CALM1 MRPS23 HMOX1 TXNIP PRL GTPBP3 ARG2 TSFM G6PD TRDN PRKG1 CPT2 BRCA1 MUTYH KNG1 EIF2AK2 NCF1 HADHB LONP1 ETFDH MAPK10 GPX3 CLU NR3C2 MPO IGF1 NOS1 AGER ANK2 SRXN1 CEBPB CALCA REN PTGS1 RPS6KA5 OXT CDKN2A SIRT6 TPO HBB MAPK3 BDNF ACADS KCNQ1 PCNA COMT CAV1 SLC6A3 PRDX1 PIK3CG XDH KRIT1 ESR1 HSPA1A ACE G3BP1 NOX4 CD36 MAOA POLR1C PTK2B ACADM SNCA LYRM4 DRD2 CRYAB POMC PDE5A ICAM1 NGB PRDX2 NGF ACADL GSTM1 IL10 MRPS28 MAPT MIPEP FXN HERPUD1 DDIT3 EME2 MT-CO1 BCL2 SLC2A1
